Paper: PMC6435746
Gene lists read by software from the paper's tables and supplementary files (Rummagene). Names were converted to human gene symbols, whatever the organism studied; row order is not kept.

Column: 42003_2019_Article_360.nxml--Unnamed_0
Genes (12): ACKR2, ARHGEF15, C5, C6, C6orf47, CD80, CLIC1, DIO3, F5, GPANK1, MAB21L3, TWF1
